Paper: PMC9563088
Source: Rummagene, which extracts columns of genes from supplementary tables. Genes are given as human symbols even where the study used another organism, and not in the table's order.

Column: cancers-14-04772.nxml--Symbol
Caption: and clade are shown for each of the SLC22 genes expressed in the kidney (**Table 2**)  SLC22 gene annotation and OncoLnc survival analysis resultsOCT1OCT2OCT3OCTN1OCTN2OAT1OAT2OAT3OAT4URAT1ORCTL3ORCTL4FLIPT1BOCTORCTL2
Genes (11): SLC22A11 SLC22A12 SLC22A13 SLC22A2 SLC22A24 SLC22A4 SLC22A5 SLC22A6 SLC22A7 SLC22A8 SLC67A1

Column: cancers-14-04772.nxml--Sym
Genes (17): SLC22A1 SLC22A11 SLC22A12 SLC22A13 SLC22A14 SLC22A15 SLC22A17 SLC22A2 SLC22A23 SLC22A24 SLC22A3 SLC22A4 SLC22A5 SLC22A6 SLC22A7 SLC22A8 SLC67A1

Column: cancers-14-04772.nxml--Alias
Genes (10): SLC22A12 SLC22A13 SLC22A14 SLC22A15 SLC22A17 SLC22A4 SLC22A5 SLC22A7 SLC22A8 SLC67A1
